Source: Rummagene, which extracts columns of genes from supplementary tables. Genes are given as human symbols even where the study used another organism, and not in the table's order.

Genes (670): TECR, PXMP2, CD79B, BLK, ZNF764, FBXL16, SKIC8, RHOH, RPS16, REXO4, MAGED2, HMCES, PDE6B, DBNDD1, EEF1B2, TMEM25, RPS3A, GRHPR, FAAH2, INTS9, EEF2, RNF220, MPI, ZNF683, TCOF1, ECI2, DCTPP1, NOPCHAP1, FCGBP, RPL34, GOT1, MEOX1, EEF1A1, PIGU, ZSCAN21, PRMT1, DNPH1, UTP4, CHCHD3, ITGB7, TATDN2, RPL32, TRIM47, CHMP7, MRPS9, PHLDB3, BDH1, TMEM106C, CYB561A3, TIPE1, PJA1, GZMM, QPCTL, PNOC, MMP11, ZNF853, POLR1E, RPL11, RUNX3, UBE3D, RPL37A, BEX2, ZNF239, SLA2, RPL8, CD7, PPIE, DCAF4, SMYD5, CCNI2, GIMAP5, ZNF502, BUD23, DEXI, ELAC1, TMEM223, PARP2, RPL4, SNRNP40, WNT7A, RPL27A, RPL13, RMDN3, ACOT4, RPS27A, SETMAR, PRPF19, EXOSC2, MRM1, NR1D1, BLOC1S4, TGIF1, CXCR3, SLC25A38, CDK4, ELP6, SHMT2, DBP, MZT2B, MRPS6, HACL2, POMGNT2, PMEPA1, NMRAL1, ZNF584, THEM6, SYNPO, ZNF71, COL6A2, HABP4, CBR3, RPSA, FANCC, OCIAD2, ACSS1, ANKRD16, ZNF3, VPS51, HDAC1, RAD51C, AACS, PXMP4, NDUFA10, ID3, CTSW, APEX1, PDE9A, NIT2, C19orf44, MORN4, TRUB2, FCER2, DLST, MFNG, PPP1R3F, JMJD4, ILKAP, CTPS1, CFAP36, SEC22A, PDCD5, PEBP1, SIRT4, GJC2, FBXO2, WDR77, PLLP, NPM3, MAN1C1, NT5C3B, SKAP1, ZC3HC1, N4BP3, SSRP1, PKIG, THADA, NOS3, MMAB, NLE1, TRMT61A, HIRIP3, DIS3L2, STPG1, UBE2I, NOP56, UBQLN4, SPIB, CD52, CD22, SIT1, CUTA, KLHL25, PCID2, ORMDL3, CTU2, ANXA6, RPS17, HGH1, NQO1, NUDCD3, RPUSD2, DDB1, KAT14, DUSP2, CHI3L2, MAL, CCDC28B, TPT1, TBXA2R, NRSN2, PRXL2A, GEMIN4, MAGED1, ABHD14A, AEN, PARP16, RPS19, BEND5, TMEM204, AEBP1, GIPC1, FXN, RHOF, CCDC102A, JOSD1, ATP6V0E2, SUSD3, IFT46, MAGEH1, SALL2, CRIP2, ZNF395, TCL1A, NHLRC4, TAMM41, ERAL1, RPS18, CFAP20, CHCHD6, CDCA4, GIPC3, JMJD8, RACK1, PLD4, ZNF212, WRNIP1, PPP5C, TCTN3, PLPP1, DUSP8, DDX31, RPL30, GPR55, SPINK2, ADGRL1, AKR1B1, ZNF526, GPA33, MXRA8, ELAC2, MKS1, NXT1, L3MBTL2, SELENOM, IKBKE, ZNF544, SARDH, SLC25A26, EIF2D, MRPL45, RRP8, ARHGEF4, DUS3L, RPL29, MYC, PDK2, REXO2, FAHD2B, SLC27A5, RPLP1, GPX7, HINT1, SSBP3, URGCP, ERG28, THAP11, SPOCK2, RPL36, NOL9, RPS5, RFTN1, TAMALIN, AFG3L2, PPIH, UQCC2, CD8A, PCBP4, CHST10, MARCKSL1, FARS2, LMTK3, WDR74, PRKAR1B, AQP3, RPL31, NVL, VEGFB, RBM3, WDR54, EXOSC7, NOP53, SMIM19, RPS13, DAP3, CXXC5, RAD51D, SOX8, GNG7, TFAP4, OLFM2, RPL10, GRWD1, LAS1L, RPLP0, MACROH2A2, SSTR3, SLC43A1, APBA2, BIN1, RPL27, EIF2B1, MTA3, THAP7, C12orf42, RPS7, FBL, SNRPD2, ZNF777, PCYT2, EPS8L2, EPHA1, LDHB, TAB1, RPS29, RPL18, SMIM10L1, RGCC, TEF, CNOT9, CD6, RIOX1, HSP90AB1, MTUS1, NOG, BCL7A, CLYBL, RPL13A, CD2, CD27, CCR7, RPL24, KANK3, EIF3F, ZNF343, C1QBP, SLC25A4, CD19, TMEM203, ZNF563, FBLN5, ERI3, FBXO31, CD247, SLAMF1, SAE1, CSTPP1, TTC9, FAM162A, LY9, IFRD2, UBASH3A, TRAPPC2L, ATRIP, FTSJ1, CMSS1, RPL3, DNAJA3, GTF3A, IMP4, SERGEF, CCNB1IP1, USE1, EXOSC5, WDR46, RPL35, ZNF786, GNL1, KRT18, FAM241B, SMYD3, LETMD1, TCEAL3, RPL15, TFB1M, RTN4R, COX19, TLE5, PATZ1, TMIGD2, SLC25A17, KDF1, SOD1, SNTA1, SUPT3H, RPIA, BLMH, FOXP3, ANXA2R, DCP1B, RPUSD4, CXCR5, RPL12, MRTO4, FBLN7, PRXL2B, NONO, TMEM8B, RPL6, NCKIPSD, NR2C2AP, PRRT1, RPLP2, TCF19, ATG9B, SNAP47, RPS21, DTX1, ANKH, CDCA7L, DKC1, TSSK6, DUSP14, RHOBTB2, NIPSNAP1, RPS4X, ZNF607, ZNF416, CD5, CASTOR1, ACTR5, PDCL3, PIK3IP1, CNPY4, SLC41A3, IMPDH2, EPHX2, ADCK2, RBM15B, NCR3, TTLL1, RAB33A, GCDH, BOLA1, CCDC34, PCED1B, CYREN, DLG3, ARFIP2, AGFG2, PYCR2, KDM8, MRPS26, QARS1, ABHD14B, GRAP2, HSD17B8, GAREM2, TCTN2, KCNMB4, CDPF1, PRDX2, TCEA3, DHODH, BOD1, SEPTIN6, IFT38, CCDC127, SNRPN, EFNA1, TRIM65, IFT22, CENPV, FOXK2, C22orf39, POLD2, HNRNPA0, CTSF, GLS2, CCDC106, RPS2, SUPV3L1, PASK, RPS20, SEMA4F, KDM1A, RPS6, CD83, LMNB2, GAMT, ZNF575, MATK, RPL38, CA11, LYRM4, ADSL, KCNG1, GOT2, SAAL1, GLOD4, ZNF329, RPL35A, MEI1, BCAS4, PPIA, IMP3, TLE2, DHCR7, LIPE, RPS8, RPS25, TRAPPC6A, AVPI1, NAXD, PITPNC1, DRC2, DENND2D, XTBD1, THYN1, ZNF837, ACO1, LIAS, FBXW4, RPL7A, DPH5, RPS14, TUBB4A, LCK, POLR1C, FAM50B, THRA, FBLN2, MAPDA, NOSIP, UXT, PPT2, SUV39H1, RBFA, FCMR, SERPINF1, DDX28, DMAC1, NOP14, DHRS11, SLC25A25, B4GAT1, CD3D, MAGEF1, BCAT2, ZFP41, NDRG2, MAD1L1, CDIP1, RPL14, SHF, MRPS14, ALKBH2, MRPL48, CD79A, MACROD1, BAG3, UROS, RAB40B, RPL37, BDH2, GEMIN8, ZCCHC3, SAYSD1, MECR, LSR, ITGA3, RUVBL1, RANGRF, PYCR3, PACSIN1, CD8B, LBH, RPS23, ZNF48, PRR3, NAP1L4, ZC4H2, ODF2, RPL5, ADARB1, SHISAL2A, SH2D2A, IL32, ALDOC, POP5, CREB3L4, MRPS17, RPL23, CLMB, IRF2BP1, TMEM177, NPTXR, SFT2D3, LPAR5, AP5S1, TWNK, VMA22, SACK1G, RPS3, C3orf18, APBB1, SIRPG, TRABD2A, NSMCE4A, PDHA1, RTKN, HDHD3, NAB2, PA2G4, CCT3, DNASE1L3, NFATC1, ANKS6, NF2, PHGDH, NEIL2, ZNF530, PPAN, NIF3L1, METTL23, MCM3, RPL23A, CYB5A, MRPL9, DCAKD, ZNF671, ZNF554, PABPC4, CRB3, LTA, ZNF773, IL21R, RNF8, ARL4D, PLEKHB1, IL23A, C12orf57, REG4, RRP9, POLR3H, NOB1, USP5, MRPL49, STMN1, LYPD3, ATIC, SAMM50, ESYT1, FCRLA, RPS27, RFC4, ZNF232, TOP6BL, CD3E, RPL19, TRAF3IP2, CFAP68, ZBTB9, PSD, HID1, DPH2, DHRS3, RPL10A, GRAP, GPN2, TXNRD3
Column: 41590_2019_347_MOESM3_ESM.xlsx-ENSG_IDs-lymp1_b

Genes (306): IPO5, MAK16, TFB2M, UBIAD1, RRM1, KNOP1, TSPAN3, SLAMF6, URI1, MRPS27, TOX, PHF14, HADH, ITM2A, MRPL50, THUMPD3, TBC1D31, PDE4DIP, NOL11, WDCP, DNAJC18, ELAVL1, RIOK1, NBAS, RCL1, MOAP1, DDX24, TRIM32, BUB3, TP53RK, DDX50, TDRD3, TASP1, LEF1, SOCS2, ACP1, CCND2, TADA2A, EPRS1, CEP72, SERPINI1, GMPS, PUM3, ZNF121, COX11, GNL3, ST13, SDAD1, LRPPRC, SLC20A2, ASTE1, TSR1, TAF9B, FAM168B, PDCD7, NAE1, TRIM59, TRMT61B, ZNF420, DNAJC9, CD3G, ATP8A2, SEPHS1, ADK, B3GLCT, NUCB2, EIF3H, ZNF14, CASP6, NOA1, KANSL2, NFATC3, EI24, NARS2, GEMIN5, BEX4, MCCC1, TDRKH, BMS1, GZMK, AGK, ZNF256, MEAF6, MFHAS1, NPM1, OXCT1, AXIN2, EIF3L, ANAPC16, GATC, YEATS4, ARMCX2, NUCKS1, TMEM243, QRSL1, HACD3, GABPB1, FUT8, PKIA, SPDL1, CDC50B, GSPT2, ABCB7, STRBP, TTC27, FOXP1, TMEM156, NCALD, ARL4C, ZKSCAN2, KIFAP3, PDCD2, KLHDC2, FAM171A1, BLNK, ADH5, ELP3, BLM, NEMP2, NMT2, DDX10, RAD17, ZNF880, VRK1, NET1, ZIK1, ACTL6A, HLA-DOA, ABHD15, PARN, GDF11, BCL11B, JPT2, BCL11A, SNX25, TDP1, AK5, PARP1, SDK2, DCTD, MTRFR, TEX10, PWP1, KIAA1671, METTL16, CCT2, COL6A3, RBBP7, ZNF287, CSNK2A2, P2RY8, ELP2, HTATSF1, RDH14, CCDC138, NUCLEOLIN, PRKCH, OGFOD1, TIMM10B, PRPSAP2, POP1, GORASP2, MOCS2, DACT1, C10orf88, CDKAL1, GPRASP3, BRIX1, EOMES, UXS1, RMP64, LCMT2, GNB5, THNSL1, ST6GAL1, FYN, MLLT11, TMEM14A, LRRN3, STAMBPL1, ORC5, EFL1, MTERF3, ZFP82, SH2D1A, ZNF480, FARSB, ZNF22, MCM6, WDR75, RSL1D1, PRIM1, MIPEP, GCFC2, TTC39C, MRS2, SPAG16, ZNF286A, ABTB3, MTX2, MRFAP1L1, TSPAN18, SRSF8, ZNF101, NDC1, MLLT3, FAM220A, LARS2, UBAP2, POLE3, RXYLT1, NUP88, FBXO4, TMEM263, NCBP2, TTC5, SHQ1, MACO1, ZNHIT6, YARS2, IFT57, MIS18A, FAM227B, CNNM2, ZRANB3, HIBADH, INTS14, EARS2, ICOS, BZW2, TYW1, RRAS2, REPS1, TOMM20, AP4S1, MAPKAPK5, TMEM41A, EXOSC6, CRTAM, CCDC25, RHNO1, ZNF792, NOLC1, TTC19, ALDH18A1, RPL22, MMACHC, HSF2, DYNLL2, LANCL2, UFSP2, NAP1L1, DNAJC2, DTD2, MAP3K4, UNG, FAF1, UMPS, CHD1L, EEF1AKMT2, ATXN10, PRPS1, USP51, CCT4, KDM4C, FBXO32, SLC60A1, PRKCQ, CDR2, MSH2, TMEM97, PAQR8, AGMAT, OARD1, EIF4B, POLR3D, WDR89, RPL7L1, PPP3CC, FANCF, PGAM5, TARS3, GPR18, TIGIT, ATF7IP2, RAD1, NOP58, SAMD3, TMEM237, KIAA1191, SF3B3, NUP133, LIX1L, FBXO25, XKRX, PAICS, NSMCE3, ADTRP, BIVM, CEP70, OSBPL10, NSUN4, DFFA, RPA1, COG2, NAT10
Column: 41590_2019_347_MOESM3_ESM.xlsx-ENSG_IDs-lymp2_b; 41590_2019_347_MOESM3_ESM.xlsx-Gene_symbols-lymp2_b

Genes (214): RNMT, IARS1, UTP15, SLC41A1, RPAP2, NFATC2, RGMB, MCCC2, CD28, ETS1, HSF5, TNRC6C, ZNF568, ZFP90, SFXN1, BCL9, ZNF280B, ELP1, TTC3, CASK, ZBTB25, DGKE, SEPTIN11, RRP1B, ZNF175, RFC1, PRKCA, ZNF391, LRIG1, MID2, CA5B, ABLIM1, TRAT1, ZNF571, CBLB, SPTBN1, ZNF10, ZNF33B, TNIK, ZBTB24, DCAF1, S1PR1, SLC25A15, CCDC141, ZNF275, AIRIM, SYTL2, PALS2, ZNF527, TRMT11, METAP1, KIFBP, LIG3, SH3YL1, EPM2A, ZNF549, ZFP62, PTPN4, SLC16A10, CLEC2D, ABI2, PTCD3, CCDC66, MSI2, TUBGCP5, TSTD2, CD40LG, FBXO21, ZNF566, VANGL1, ALKBH8, UTP20, CHIC1, DENND11, RASGRF2, UTP25, METTL8, MAGEE1, NRCAM, BACH2, MTBP, ZNF26, DYRK2, DROSHA, DZIP3, DPP4, CAMK4, NR3C2, RCAN3, NELL2, AKT3, HLCS, MAP3K9, BTRC, BCL2, GCSAM, ZNF850, HEATR1, NKRF, LRATD2, PIK3C2B, NIPAL3, ALG9, CD96, CDC23, PTPDC1, ZHX3, KICS2, ZNF585B, ZNF831, MDN1, ZNF320, MARS2, ABCB1, CEP78, ANKEF1, MCC, GPR183, TRAF5, ZBTB14, PPP1R16B, CBX5, RBL1, ZNF827, PDE7A, DOCK9, GABPB2, PAIP2B, ERMP1, PHF10, RBMX, SFMBT1, IPO9, BCKDHB, DDHD2, SLC9B2, RASGRP1, ZNF75A, ZNF813, ZSCAN26, CEP290, NT5E, RAD18, CROT, WDR43, TSPYL1, TSHZ2, CEP41, ZC3H14, MGAT4A, RIC8B, FAM120C, SLC39A14, SIDT1, ACSL6, SLAIN1, UBA5, VSIG1, AMIGO2, IL7R, EXPH5, ZNF470, ITK, EPHA4, ITGA6, CDK6, EXTL2, SPEF2, GCNT4, OSGEPL1, OXNAD1, ZNF540, LARS1, HMG20A, LIMA1, ZC3H8, ZNF84, STK39, RTTN, KLF12, AK3, EDAR, ATXN7L3B, ZNF599, PRKACB, EIF4A2, UBFD1, IL2RA, AAK1, ZNF570, TARBP1, ZNF134, CCL28, POLR1B, EXOC6B, LMO7, ACADSB, SLC38A1, DUSP16, ALDH5A1, YLPM1, PTPRK, TXK, TRIB2, FOXO1, CEP68, ARHGEF9, ZNF354C, FCRL3, CDON, ZBTB5, SDR42E1, ZFYVE9, HLTF
Column: 41590_2019_347_MOESM3_ESM.xlsx-ENSG_IDs-lymp3_b

Genes (128): HAGHL, GOLGA7B, POMT1, BTBD6, ZNF783, VILL, SIRT3, ZNF775, PRPF40B, QTRT1, MMS19, CNTROB, ACTR1B, COQ10A, DUS1L, XYLT2, DDX51, LRRC45, ANKS3, RABEP2, SEPTIN1, PORCN, P2RY11, TMC8, ZNF414, TREX2, NDUFV1, SAMD1, ANAPC5, RSAD1, GTPBP6, KCNN4, USP20, LTBP4, GATD1, ZNF263, LLGL2, POLRMT, COPS7B, PACS2, THOP1, TYSND1, MUTYH, FANCG, SIGIRR, CROCC, ZMYND19, KLC2, DGCR8, EPHB6, MTA1, LIG1, NELFCD, UCKL1, ZAP70, STMN3, PRMT7, CSNK1E, PYGO2, CRTC1, OSBPL7, IFT140, PBX4, ST6GALNAC6, PGAP3, CCDC57, ACBD4, PSMG4, TMEM42, TRAF4, KLHL22, FBF1, MARCHF9, FBXO44, NAA80, CACTIN, PWWP3A, HAPLN3, TSEN54, PUS1, TMEM134, MSTO1, PTPN7, MCM7, POLR2H, IGSF8, TARBP2, LZTS2, FASTKD4, CFAP410, LTBP3, KIF22, LRRC56, DTX3, DVL1, TRAF3IP3, EIF2B5, TNK1, SDR39U1, RING1, NCAPH2, SPOUT1, SLC2A4RG, LMF1, SLC29A2, NSMF, RASAL3, ZNF875, GTPBP3, WDR6, TIMM44, LARGE2, COQ4, SH2D3A, FXYD7, KLHDC4, EVL, HIP1R, VARS2, KRI1, LRRC14, RUSF1, ENTR1, DRG2, BRD9, TRAP1, COL6A1, NOP2
Column: 41590_2019_347_MOESM3_ESM.xlsx-ENSG_IDs-lymp4_b

Genes (81): TRIM35, ATP1A3, TESPA1, GATA3, PRAG1, AHDC1, RTL10, IBA57, BICDL1, TRMT44, FLNB, POLR1A, BCL9L, PPP1R13B, MYBBP1A, SBK1, DCHS1, GOLGA3, HSPG2, ZNF74, CARD11, POLR3A, BRD3OS, FASN, CLSTN1, AMIGO1, DNAAF5, PFAS, MORC4, PIP4K2B, XPO5, NUMA1, LSG1, CDC42BPG, SCMH1, GGA2, LLGL1, ZNF500, VPS11, PCNT, URB1, SNPH, ILF3, CRTC3, KDM2B, TCF7, RASA3, SLC25A23, DDX19A, PPRC1, GCN1, PITPNM2, OBSCN, BAHD1, PITRM1, CEP250, NUP210, MADD, TRIM68, HMGXB3, CAD, DNMT1, JADE2, CYFIP2, AKAP1, IVD, PDCD11, NUP188, CERK, IFFO2, CNOT12, EEIG1, NOL6, CCDC85C, RNF157, RPTOR, SPTAN1, ZNF696, EXOSC10, TARS2, RBM19
Column: 41590_2019_347_MOESM3_ESM.xlsx-ENSG_IDs-lymp5_b

Genes (70): SEMA4C, GAL3ST4, ING5, SFXN2, ANKMY1, ENOSF1, TSPYL2, COG1, HAUS5, COQ6, ZNF337, TNFRSF25, NPR2, ZNF202, PCYOX1L, ENO2, DGKA, ANO9, SCML4, MFGE8, SLC22A23, SARM1, ATG16L1, ZNF512B, GGT7, UQCC1, ZNF589, NLGN2, ASB1, RALGDS, LZTS3, PLEKHG4, ZFYVE28, SFI1, CARMIL2, ARIH2, CARNS1, CDAN1, CCDC120, SLC2A11, AZIN2, ITFG2, WDR59, TTC24, PLCG1, MLLT6, ADAMTS10, TRAF1, MTERF4, MRPS25, SMIM10L2A, TRIM46, DDR1, TMC6, INPP5E, PCSK7, ZNF76, CACNA1I, CHD3, PLXDC1, CAPN5, NAA40, POU6F1, PKD1, MORN1, SAMD10, MCF2L, WNT10B, METAP1D, FHIT
Column: 41590_2019_347_MOESM3_ESM.xlsx-ENSG_IDs-lymp6_b; 41590_2019_347_MOESM3_ESM.xlsx-Gene_symbols-lymp6_b

Genes (53): TENT4A, ITPKB, FBXO41, ZC3H12D, TRMT2B, ANGEL1, PNMA1, CRACR2A, BBS2, GPRASP1, SMYD2, ZNF789, UBE2G2, EXOG, HPS4, PRDM11, THEM4, FAN1, KANSL3, CEP95, FMNL3, SH3PXD2A, PLXNA1, NLRC3, TULP3, SYNGAP1, MPRIP, CCDC88C, PCNX2, ATP8B2, FITM2, SMYD4, KLHL3, ZNF778, MBTPS1, ZNF248, ZMYM3, ASXL1, ZNF331, ITPR3, ZFTA, ZBTB4, USP36, ARL10, POLR3E, AP3M2, MDC1, NKD1, SLC7A6, RBM28, UPF3A, HEMK2, GALNT12
Column: 41590_2019_347_MOESM3_ESM.xlsx-ENSG_IDs-lymp7_b; 41590_2019_347_MOESM3_ESM.xlsx-Gene_symbols-lymp7_b

Genes (77): RTL5, SLC2A6, MTMR11, ZNF385A, TSPAN4, CLDN23, MRAS, RRAS, CD33, ANXA2, CTSB, NAAA, SLC43A3, P2RX4, SDSL, CST3, SMCO4, BMF, CD1D, SLC1A5, ZNF703, GPBAR1, PHETA2, SRD5A1, ARHGEF10L, LGALS9, KCNMB1, TGFBI, SLC7A7, PLA2G15, CSF1R, MAN2B1, ADAP2, ATP1B3, KYNU, SLC46A2, LILRB4, ABI3, MYCL, BLVRA, CEBPA, CTSH, RASSF4, NFKBIE, SLC39A11, GOLM1, CD300C, HMOX1, OAF, TCN2, DPYSL2, LRRC59, GNA15, CD86, CPVL, GRN, ALDH3B1, TMEM150B, ATF5, NHSL3, FUCA2, FXYD6, PEA15, IL4I1, SDC3, ACP2, CNDP2, NRROS, MGST1, RPS6KA4, PCK2, PLXND1, HNMT, PSAP, STAC3, FCN1, NAGA
Column: 41590_2019_347_MOESM3_ESM.xlsx-ENSG_IDs-mono1_b; 41590_2019_347_MOESM3_ESM.xlsx-Gene_symbols-mono1_b

Genes (46): EPHB2, STARD8, SCARB2, NID1, ARRB1, ADPRH, SLITRK4, LMO2, TTYH3, SRC, TPP1, SAMD4A, IL15, LRP1, SCIMP, IRF5, RIN2, CNTLN, TLR7, C2, LAP3, MAFB, PLXNB2, SIGLEC1, TTYH2, KLF4, KLHDC7B, CYFIP1, EPB41L3, GRK3, OAS2, TMEM268, ITPRIPL2, ADA2, FUT4, CD300E, MS4A7, SRGAP2, SPATS2L, LYZ, LY6E, INSR, SLC37A2, OAS1, PLBD2, AGPAT3
Column: 41590_2019_347_MOESM3_ESM.xlsx-ENSG_IDs-mono2_b; 41590_2019_347_MOESM3_ESM.xlsx-Gene_symbols-mono2_b

Genes (57): OLIG1, RAB44, ADGRG5, SORD, EPN2, BACE2, OLIG2, ZBTB42, CYSLTR2, IL5RA, SIGLEC8, SLC29A1, TFF3, PTGDR2, ALOX15, TEC, ACSF2, ASB2, CCL23, SEMA7A, CACNG6, PIK3R6, CEBPE, INPP1, ACACB, VSTM1, SPNS3, CAMK1, CNR2, CLC, IL34, HES1, CACNG8, ACOT11, OXER1, IDO1, AOC1, P2RX6, ACSM3, PRSS33, PMP22, CYP4F12, TENT5B, CD9, SLC7A8, PLAAT5, PYROXD2, CCR3, RPS6KA2, TMIGD3, HYAL3, THBS4, LSM14B, LGALS12, TMEM273, GIPR, SMPD3
Column: 41590_2019_347_MOESM3_ESM.xlsx-ENSG_IDs-eos1_b; 41590_2019_347_MOESM3_ESM.xlsx-Gene_symbols-eos1_b

Genes (47): ZNF395, CS, CDIP1, PLD4, ESYT1, POLE3, PEX11B, CD81, NUP93, LFNG, NAP1L4, RNF5, BET1L, HVCN1, DLST, AK2, SMYD3, FXN, MARCKSL1, GPI, NTAN1, DYRK4, PEX19, TMED3, THYN1, COQ8A, EI24, CACFD1, DCTD, UBE2D4, ZNF48, ABHD10, SFT2D3, NAALADL1, MTA2, SF3A3, OLFM2, MCCC1, MSANTD3, RBM4B, PPP1R14A, CHKA, GLOD4, ARHGAP10, UNG, PATZ1, SLC39A4
Column: 41590_2019_347_MOESM3_ESM.xlsx-ENSG_IDs-eos2_b; 41590_2019_347_MOESM3_ESM.xlsx-Gene_symbols-eos2_b

Paper: PMC6472965 (part 5 of 12)
